Gene lists read by software from the paper's tables and supplementary files (Rummagene). Names were converted to human gene symbols, whatever the organism studied; row order is not kept.

Genes (6): ACKR2, CENPX, DIO2, DIO3, MAB21L3, UBA7
Column: 1467.nxml--IBD_configuration
Caption: GF and GM isPr(GF,GM|f)=∑n=19Pr(GF,GM|Dn)δ¯n,where, for every n, the value of Pr(GF,GM|Dn) is listed in **Table 2**  Joint distribution of genotypes under different IBD configurationsD1D2D3D4D5D6D7D8D9

Paper: PMC6283178
